Paper: PMC9706707 (part 1 of 20)
Source: Rummagene, which extracts columns of genes from supplementary tables. Genes are given as human symbols even where the study used another organism, and not in the table's order.

Column: mmc8.xlsx-Human_specific-Supplemental_Table_S8_human-specific_human-species_transcriptionally_conserved_gene_set_in_each_tissue_and_human-species_sequence_conserved_top_1000_gene_set
Caption: of sequence-conserved genes, transcriptionally conserved, and human-specific genes in each tissue were shown in **Table S9**  Table S9. Human-Species transcriptionally and sequence conserved gene set in each tissue, related to Figures 5 and 6
Genes (864): FBN2 NCF2 KCNE3 ADPGK FAM219A TBC1D8B RAB5IF LCAT SBSPON OSCP1 CARD10 TARS3 EHD3 PCYOX1L PROM2 MPZL1 KIAA1217 ZFYVE19 RNF144A CALR3 GASK1B PPWD1 LRRN1 NBEAL1 LAMA3 PTGER4 BBS2 LGI2 GSTK1 MOCS1 COL9A1 SFT2D3 OPRD1 RNF166 TMEM116 TSEN54 LEPR ACKR4 CACNA2D3 SNCA LSM8 AFAP1L1 CTSS FRK INKA2 ATG14 BMAL2 BNC2 PLXDC1 TOP2A IQSEC3 RAB19 RASGRF1 DTHD1 BMERB1 TPX2 CKMT2 NHSL2 DRC9 SYNC HS1BP3 UBIAD1 ZNF410 EDA SLC5A9 MFSD2A SUPT4H1 NIPAL1 GPR137C CLMN ASAP3 FAM8A1 GHDC TIE1 ORMDL2 CAVIN1 RCAN2 LRRC23 NAMPT FRMD6 SULF2 EIF4EBP1 KCNMA1 IRAG1 PLXDC2 SMARCE1 CYP39A1 ZNF704 ASTN2 B3GNT3 SPSB3 AK5 ZPBP2 CLIP4 FBXL16 ADGRB1 LDB2 FCRL6 CD276 ANKRD34B LPCAT1 CELA1 TMEM165 SRRD TDRD9 PIF1 CKLF CYP2R1 SAMD14 TUBB1 EPS8 SLC13A5 OLFML2B H6PD SLC1A3 CNR1 RAB38 JCAD PLD6 CRMP1 TMEM198 PIP4P2 NRP2 HYI BNIP2 ZNF385A ODF2L BLK SLC41A2 LTA4H DRC2 NCAM1 TFCP2L1 GPR153 RFX8 GALT INTS7 ATP11A ADAM12 PPARA JAKMIP2 ITGA2 SGTB KCNJ15 SCG5 PCSK5 NSUN7 LRRC20 CALCRL CLIC5 TYW5 GNAS SLC51A TYRO3 TMPRSS3 SPOUT1 ARMH1 PELI2 NACC2 KCNE5 TMTC2 AK1 KCNT1 TMEM267 ABLIM3 DYSF ACAD11 SLC6A4 COL6A2 ANKRD13D PITPNM3 MAGI3 KLF6 FGFR4 RFC2 TICRR OLFML3 SLC67A1 CASP8 NMNAT2 CRHBP OTX1 HDHD2 PSEN2 SPR SLC16A7 MYCT1 TMOD2 PROS1 SVOPL HINT3 HNF1A FLT4 SLC12A5 VSIG4 BFSP2 TDRKH MC1R DTNA SYT17 LINGO3 ARMC3 TAF1C TTBK1 RAB37 FAM78B ADAMTS1 DPYSL4 DIP2A ANKZF1 E2F8 NKD1 ADAMTS4 NIM1K ELOVL4 ATM PNOC TMEM63B MGAT2 ADAM11 DES HPCAL4 YPEL2 IRAK1BP1 SLC22A3 ENKD1 LRRC43 B4GALNT3 PNKD LMTK1 RANBP10 KDR MYO3B KCNA2 CALML4 GCH1 AGPAT4 HOXB2 MAPK8IP2 QPCT CYP51A1 PARS2 ALDH8A1 CENPK CREB5 FZD9 SPATA20 HAL CNKSR2 KCNV2 HERC2 TYW3 CAPRIN2 TMEM237 CFAP70 PJVK SEMA6C MRM2 SH3BGRL2 CDH4 EFHC1 GUCY1B1 ABCB6 CSTF3 GLI3 DMGDH UBXN10 ALDH1L2 SORBS1 KCNS1 FRRS1 PAK1 CALB1 TPGS2 UCP3 LPAR1 SYDE1 CAVIN4 SLC4A4 MTMR11 SEMA5A MDFIC DND1 REXO5 ANLN WWC1 UPK3A BCAR3 SLC6A12 TTI2 FZD1 USP44 TAFA2 PLA2G7 PDGFRB NOG WNT7A MTRF1 SLC7A9 FADS3 KHDRBS2 SHISAL2A GNB3 CDC42EP1 UBXN11 PTK7 COQ8A TMEM138 MAX SORCS3 FAM174B DPYS PRELID3A GATAD1 SPEF2 LBX2 DNAAF11 PEX7 SAXO6 NELL2 C1QTNF7 LYRM1 SLC7A6OS EGLN3 IGF2R MYO19 MYD88 FMC1-LUC7L2 ARSK ADAP2 MATCAP1 TENM1 RAB15 CDS1 NR1H3 STK32B AATF PPM1J ZFYVE9 GALC ENPP2 CLOCK RRAD C1QC KIF4A PLIN1 MRPL38 S100Z NEURL2 MAP2 RTN4IP1 TMC3 TP73 TGFBR3 SRSF1 LGALS2 SPTLC3 ARL10 MCHR1 OTUD6B ANGPT2 NECTIN3 MYO1B IFT25 REC114 FRS3 CCDC92 ERMN CDHR2 KCNC4 AVPR1A P3H4 RELT TTC4 TAX1BP3 NFATC1 STMN3 SNX22 PLK3 TRIM36 CENPT COL14A1 NMRK1 SLC16A8 GRHPR CDK10 ANPEP RND2 CD9 SERPINC1 DMAC2L KMO LRP3 POPDC2 SLC26A7 PANX2 CHN1 FMN1 RGS18 NT5E HGD MEGF9 COPG2 LMF2 HIP1R P4HTM ESR2 USP43 MNS1 RAB11FIP4 TLCD1 LSM10 VEPH1 LMO7 KCNN3 CAPN8 COLQ FPGS GNRH1 VWA3A MYBL1 ECRG4 DECR1 CCR9 JAKMIP1 HKDC1 CSMD1 PDGFC RTN1 NRCAM VOPP1 PLK1 MYO1C EPHX4 NCMAP LPAR2 NME8 KATNAL2 KCTD21 SLC11A1 PLXNA2 RIC3 HYAL2 CLSTN3 GPR183 ENPP3 PTPN21 LOXHD1 INSC MPP3 SLF1 KLF9 PORCN TLCD4 CRISPLD2 BDNF PSD2 PCDH1 STEAP4 RIMKLB NETO1 PICK1 PLAG1 GJA3 NHERF1 AQP9 SLC25A42 TNNC1 USP2 NOXO1 TSHZ3 B3GAT1 FZD2 FGF9 CA8 DNASE1L3 PLEKHA7 SYNJ2 SLC1A7 XKR7 SEZ6L CD79B PTPRN PLCH2 CIT COL6A3 ITGB8 MTHFD1L FNDC4 OIP5 SLC35F3 CDC25A UTS2B MPDZ CX3CR1 CMTM4 CUBN ANAPC16 SERINC2 EIF2B1 COL5A2 GNA11 NUDT13 TPD52L1 CENPS SGCD MMRN1 CFAP126 DYNLRB1 XKR8 PPARG KIF5A ADGRD1 ALG14 SEPTIN11 FBLN5 FBLN7 EHHADH ATG9B HESX1 MMP28 RNF207 S1PR3 MINAR1 FRMD3 SPOCK1 CHDH TMEM181 FBXO15 YDJC MLKL ARHGAP42 PRRG1 GFRA2 IGSF11 ABCG4 HTR3A MET MXRA8 ARK2C OXTR ASAH1 CXXC4 CYP1B1 MSL1 ACVR2B ASB5 CDC42EP3 ATP1B1 ARG2 SGSM3 REEP2 BAIAP2L2 FKBP9 GCM1 AS3MT RAB34 EPHB6 KY AP1S3 FTCD RGS9 PRSS23 HPD TRPV1 PRKCA CORIN ATP8A2 SGCE MYO7B SORCS2 CACNA2D2 ST8SIA6 STAB1 RHOU PRKG2 CLEC12B MORN3 USP35 GHR MRRF FAM167B KCNB1 TOM1L1 IRS1 ME3 PAPPA KIAA1191 NTNG1 MTMR3 RIBC2 CYBC1 MEOX1 MICAL2 TMCC2 SLC71A1 CELF3 SOD2 TLE2 LPAR3 SEMA4C NDFIP2 PGGHG SPARC TFAP2E BEST1 BORA IFT57 NHS POLE LYPD6B SERPINF1 CTDSPL MYL11 CREB3L1 SNX33 TIMP3 AMIGO3 GRIK1 EPHB1 SAMD4A B4GALT2 ACOD1 PPIF KCTD3 LRFN2 GPR20 EPHA4 ZMAT4 DOC2B JHY WDTC1 SAMD12 TP53BP2 MRPS18A ASB16 DAB1 ANKEF1 RASGRF2 OTUD7A RNASEH2A DZANK1 AMPD2 CYTL1 CRYGS MED1 CPNE8 CARMIL1 TEKT2 GCNT4 FRMD7 POLQ KCNH4 GOLGA7B LRRC7 PM20D2 GPR162 ALS2CL GPR160 HS3ST1 WNT16 HCN2 EPHB2 MYO1E SUGP2 HDX CPQ PTGFRN TACR1 ST3GAL6 KCNMB1 EPHX2 SARAF PRR11 CFAP161 UACA EEPD1 NEO1 SYNE2 FBXO48 YJU2B IGSF9B TMEM200A TFDP2 PKD2 CARMIL3 RAB40B ZBTB8A SLC35E2B ADARB1 GPX7 SLC26A5 ERGIC1 RUSC2 HENMT1 FAM169A ZDHHC9 NAV1 TMEM63C CDHR1 VEGFA TANC1 COLGALT2 MPZL2 USB1 TC2N SCN3A ANO5 LIN7A NPAS2 TSPAN15 ATP8B1 PACRGL BFSP1 CEP76 WNT1 SLC5A5 SH3RF2 DDX59 HOXC4 CAMSAP2 FAM221A PGAP6 STX3 HOXB3 S100A1 AJAP1 MLC1 TBX19 APBB1 KCNAB2 SLC24A5 FOSL2 FBXO41 TAS2R4 AKAP12 SETD7 SUSD4 TEF SYNPO2 COQ7 CDC45 CRAT LRRC1 FGFR2 ALKBH2 SLC6A13 TPRG1L PLCB2 ACVR1C STK32C PCDH12 PROCR SNED1 SRI MPZ CDR2L SLC24A4 ACOT7 DNAJC18 KLHL23 BLNK KCNK5 LRRC71 SLC22A15 CFD ANKS6 SPRY3 IL17B TCN2 GAS7 TTC9 AKAP6 FADD SH3YL1 CACHD1 MRPL12 CEP78 CYYR1 CREB3L2 ISL2 DNAJC5B GRID2IP MRPL46 GPM6A AZIN2 NSG1 CA6 XRCC5 ABHD5 KHK DDC TERF2IP GPA33 NRGN DACT1 PYROXD2 PLA2G4A VILL CKAP4 TBXA2R MRPS9 DMAP1 LGMN PPFIBP2 KLHL25 SLC46A1 PDXP MORN4 APBA2 SH3BP2 PARVB COX11 BATF3 ASAP2 SSC4D CAPN3 EVC2 MME RAB9B SLC27A3 PGAP3 RAPGEFL1 ERCC4 SLC16A5 ORC1 KLHDC4 ALDOC PLCE1 USP13 ENGASE TSEN15 KRT23 NOX1 HK2 FUT8 HTR7 EEF1A2 TRIB1 TNFRSF21 ZDHHC2 TESMIN STRADB ENO2 HOXA1 SCRN1 PLEKHD1 RHOF NETO2 TGFB3 OBSL1 PDE6B PARG GDAP1 ASRGL1 TCEA3 REL NRIP1 COA4 APMAP TMEM266 SLC5A10 ARHGAP6 NADSYN1

Column: mmc8.xlsx-Human_specific-Unnamed_1
Genes (1045): SPRY2 ITGB5 RGS16 TSPAN12 B4GALT3 MORN4 EHD3 PLAG1 DCLK2 FDXACB1 IKZF5 SLC25A28 AHCYL2 FEM1C PGGHG STK32C TENT5A PHC3 ABCD2 CHD1L S1PR4 RGS10 ZDHHC15 HAAO SLC71A1 RAB15 ACSL1 PORCN TMEM52B P4HTM AGTPBP1 MIER1 WWTR1 EIF1 DIP2C GPR160 SLC37A2 PRRG1 VEGFC PDK1 TDRD5 CASKIN2 PLEKHB1 HINT3 CCNL1 GABBR2 RAB5IF UNC13D CSTF1 MAN1C1 MAGI1 RFTN2 GNAS MACC1 PDP2 SCAMP5 GABARAPL1 SEPTIN12 GPATCH2L PINK1 MEST MAP2K6 THNSL1 GPSM2 MTF1 ILDR2 HRH2 SLC17A5 ATP6V0D2 COLEC12 UCP3 RILPL2 GPR183 PSMC1 GTF2H1 SCRN2 ENO4 ITGA7 CLEC1B NCF1 TYW5 POU2AF1 UBE2J1 STK17B CPS1 SLC30A5 FHL2 MLXIP ANKRD46 BLNK EPS15 PPP1R37 GGPS1 MRPS18A LRRC7 PTPRU GAREM2 AMIGO3 CD40 SMIM14 PDXP AMPD2 B3GNT7 TAF1C FERMT2 FRMD3 PCNX4 UBXN11 MEIOC KLF12 SSBP4 PNMT DIPK1A ERGIC2 F13A1 CSTF3 DUSP19 RAB37 LPO NUAK1 LAMC1 CBX4 PIAS4 GNA11 AMN1 IVNS1ABP TNNT1 COL14A1 ACAD11 DTX2 GRK4 LACTB2 PFKP SFT2D2 MYLK PGP GPC4 CSRNP3 TAF4B NR4A2 POLR3K MVB12A PHKA2 YPEL4 PIPOX AEBP1 JARID2 RGN ME3 TAS2R4 CDC42SE2 SUCO VSIG4 FLRT2 ATXN7 CITED2 TMEM128 DNAJC28 PROM1 NCBP3 PLEK APBA1 ZNF687 PAXBP1 HTRA1 POPDC2 HBEGF XRCC5 ZNF395 GOLIM4 CKLF MC1R LRRC73 ASPA PPTC7 COX20 GRID2IP COG6 SLC13A3 BCL2L15 FBXO41 STK31 HIF1A GFER SLC60A1 PRDM2 SLC30A4 RORA RGL1 EPS8 RASGEF1A RNF128 RSRC2 CXCR4 GREB1 KLF5 DNAI3 NR1H3 PDGFB RAB11FIP4 KAT14 FHIP1B CADM1 NFKB2 EME2 ZBTB17 PDLIM4 SLC29A3 SLC24A1 KCNA2 RTN4IP1 RASSF1 FHL1 EVI5 PRKAR1A ADSS1 FGFR2 PDZD8 CRHBP C2CD2 BEST3 STK32B ILK GALNT3 IKZF4 MIPEP ARHGAP31 MBD4 STX11 ANKRD13D PPP1R13B MOCOS ICOS HDC KLF15 ATM KCNC4 BRCA1 RNF139 UBAP1 FBXL2 ANKRD34B SPRY3 CD34 AP2A2 PRDM5 SLIT3 NRIP3 AS3MT SRPX EPC1 HTR7 SOD2 NPHP1 MAP3K8 THRA XDH CACNA1E IQCB1 PROSER1 VEPH1 CALML4 TGFBI CAMK4 RICTOR SHISAL2A SFT2D3 ARSK EXOC3L1 SIDT1 SLC7A2 ARHGAP29 NPY TTBK2 MERTK USP44 ACSM3 PPP1R16B OSTM1 DNAJC18 ETV1 DBNDD2 CFAP126 NMUR1 VAT1 PLCH1 FAM124B SLC18A1 PLK3 GLA IPMK EML1 KLF6 MESD TTLL7 IFT80 LENG8 LPCAT3 SNRK HTR1F IFT57 ANGPT1 SLC1A3 RSL24D1 PNISR SOS2 IL18RAP PSTK ULK2 NEIL1 ACOD1 NME4 UGCG POLR2I CDH5 CLEC12B DGKG AREL1 SMC1B TUBB1 KANSL3 MCTP2 SUPT3H TMEM116 TFAP2E SLC13A5 SCRN1 FAM8A1 KLF9 SSPN IRF4 SCLY CSGALNACT2 GREB1L TRADD HAL CARMIL1 REL GARNL3 EPAS1 VDAC1 ANAPC1 GSDME OLFM4 MBOAT2 RNF25 VWA2 IRF1 ACBD7 FAM114A2 RAI14 CTSS ASPSCR1 IFT25 DNAI7 ZFAND5 PHIP PARVA TP53BP2 PJVK ITGA8 CD14 NDUFB7 INO80D NFKBIZ ADGRG1 IGF2BP3 TTC4 CSF1R HOXB2 ZNF292 SLC41A2 POLH TSHZ3 OGA TMEM170B MND1 GRIN2C PDE4D OPHN1 PLLP BEND3 ADAMTS12 PPIC MAP3K13 PPFIA4 ARHGDIB CRABP2 SFXN5 GTF2E2 MCEE SPSB3 MOCS1 MST1 ATG13 NSF PARD3B HNRNPD AKAP8L IL31RA MYT1 EPHB6 AP3M2 DND1 RIOK3 IL12A PTGES PTGFRN ATXN1L OTULIN ARMC8 ADAR MYL11 PELI1 TRIM33 SFMBT2 CCNJL ME1 MTFR1 STOX2 P4HA2 POLE B3GAT1 KIF21B C5 PRKAA1 COL2A1 CA2 ARHGAP39 ARG2 ASNS AQP3 MPZ LIN7A WNT1 CNKSR2 GABRR1 TELO2 ZNF800 TNNC1 JAM2 SOCS3 MFSD2B SLC12A5 MFAP3L PURG SMARCE1 MON1A SIAH2 FHIP2A FMNL2 GADD45B AREG RAP1GAP2 BCL6 TANC1 MTARC2 GIPC1 GFOD1 CA4 NUDT7 PNPLA8 PHEX MCOLN3 PDZK1 SASH1 MRTFA QSOX1 ARHGEF7 NRP1 HVCN1 ANKRD49 MIGA2 GPD1 SUPT7L CHPF TXNDC17 B4GALT2 BMP4 PLPP4 ATP10D FAM199X BOLA1 PTGS2 PPIF CALCRL EXOSC9 ENGASE PTGR1 MT-ND2 TRMT1L CAMK1 IFNG VASH1 PKP2 HSCB MPV17L2 TLE1 MSANTD2 MTRES1 TIFA ATG14 GRAMD1C NAMPT RBM48 NDUFA9 LAMB3 KLHDC8A TNFRSF13C PTPRO SPOUT1 FBXW7 SV2A PTGER4 CA8 FKBP9 TUBGCP6 BCL7B GDAP1 RELT TPGS1 SPNS3 DUSP1 SLC9A9 RNF32 YOD1 SGSM3 CHRM3 B3GNT4 FAM76B TRIM13 APMAP PLXDC2 MRPL38 CDK17 IL6ST FABP7 TAX1BP3 RHOV RNF207 IP6K2 IL17RD ARHGAP6 GUK1 CYYR1 STMN3 MTRR HMGCL GTPBP1 NUDT14 IFT122 CDKL2 CRYM FBXO7 NR4A1 IFIH1 TMEM86A PLA2G7 CRYGS POGZ FOXN2 TLE4 SLC48A1 GATA3 VTI1A ZNF410 RAB3IL1 RRP12 GOLGA7 CSF1 STK26 SOX6 TAFA2 JMY UBASH3A MLC1 DSTYK BFSP2 EPHA1 LFNG MRPL24 ADGRL2 SPOCK2 ABHD6 BRICD5 TIMP3 GJC1 ITSN1 SSC4D PTX3 DTHD1 TMCC2 CENATAC CEP95 SPNS2 ASB16 TENM1 PARG NDUFAF1 HPGDS CDS1 WAC SNX33 TLE3 PRKDC RUSC2 ATP5F1D SGSH CPQ EGR1 GRM2 HYKK CD3E PMEPA1 CCDC127 BRD2 EGR2 ARL5B SCMH1 LAMTOR2 PTPRE CPT2 TC2N CD109 ABCA3 UGDH PIM1 SLC28A3 SACK1F ZBTB43 ZC3H12A ACO1 SGTB HECA DOLK ECE1 ZAP70 DPYSL2 NPR3 EMC1 KRR1 TMPRSS9 NKIRAS1 WDR3 BHLHE40 FADD TRAPPC6B TRAF6 CWC25 RASSF2 PTPN21 MPDZ IST1 KANSL2 B4GALNT3 CENPS TSEN15 MRPL34 CPXM1 DNAAF10 SUPT4H1 KCNIP2 TMEM135 CYP51A1 CYP39A1 SEPTIN10 TRIM29 CROT KHDRBS2 FAM185A GYG1 UCHL5 MRPS12 NCKAP1 COL17A1 TTC8 KCNB1 DYNLRB1 FZD4 MGAT2 BCL2L14 ANKEF1 RASL11A SCARB1 GPC1 LMO2 ISLR CYB5A MYO1B RNF157 MATCAP2 MLLT11 APBA2 PTAR1 MFNG PRPF38A KCNE5 SPRED1 PM20D2 AQP8 MRPL46 CEP135 TLCD1 SNCA DDRGK1 SLC27A3 EDC3 SUGP2 SLC66A3 KCNQ4 UNC93B1 ASCC2 ATG16L1 JCAD GRAMD2B LRRN2 SAMD8 DMP1 DDX24 CLK1 MPZL3 CD9 SUPV3L1 DAB2IP PLPP1 OSER1 JMJD6 S100Z MGAT3 CAPRIN2 SLC26A5 LTF ARMH1 SRSF4 HYAL1 HYI KCNH7 CCDC59 ZBTB1 ADAMTS9 PRKAR2B MNS1 UBALD2 RAB11FIP2 CYLD DGKA GSTM3 SH3PXD2B STK3 NRGN CPEB1 KRT80 HS3ST5 PPARG HIF3A LYSET RNF144B SLC22A15 EGR3 GEMIN6 MEF2D ZBTB11 TM6SF1 SLC25A11 SLC24A5 GNPDA1 NPR2 SYDE1 KCTD19 PIK3IP1 STAP1 ZPBP SMAD5 PSEN2 MTURN BMPER DOCK1 PPP4R3A SIGIRR GNA13 PELI2 PROM2 ILF3 TFEB TXLNG ST6GAL2 ERMN KIFBP ORAI2 KLHL5 NIBAN2 CHN1 HENMT1 GNB3 TM2D3 MINAR1 PHLDA1 STXBP6 LIMK2 EGLN3 PRRG4 KCNH2 ANPEP MAP3K12 LETMD1 ABHD2 ANXA1 YJU2B ADGRB1 GALNT14 FSD1 AIG1 DYSF WFS1 PAPPA MEAK7 REEP3 CDHR1 CSF3R DNAJC5B CAMSAP2 SERPINC1 ATP1B1 KDR MARK1 MAP1LC3A TRMT13 SH2B3 CLK3 LOXHD1 TLCD4 CDK2AP2 DPP4 AARS1 FUT8 EYA3 FCRL6 ADAP2 CDIN1 MED13L ZC3HAV1L USP43 SAP30BP TRAT1 ARHGAP22 MYLK3 PLS1 ZFYVE9 MPP2 MTX3 RNF182 DNAJC16 MAGI3 PDHX NPEPL1 TYRO3 CENPQ CLTA CORO1B TRA2B LPL CRLS1 PAX5 ARAP3 DCP1A NHSL2 B4GALT5 PFKFB3 LRP6 IDH1 CHRNA7 TEF MRM2 ZNF385C NDFIP2 NEK6 TMEM51 PHYKPL ZNF507 KLHL15 STX6 SPR SLC2A12 TXNDC5 IGFBP5 CYB561A3 STX12 FHIP1A ARID4B ERCC4 CLCN4 HPCAL1 TMEM97 REEP2 PPP1R3C RCOR3 DYNLRB2 DYRK1A EREG PLS3 PIGT PLEKHF2 TNS2 FMNL1 TWF2 GKAP1 MACIR TRIB1 NADSYN1 CSF3 CDPF1 STX1A MRPL12 CSRNP1 MATCAP1 MID2 PARP8 MYO1C CDC6 SGPL1 DQX1 NTNG2 EIF4EBP1 CLOCK FCHSD1 NETO2 BCAR3 TNNI2 LHFPL5 KCNJ15 HOXB3 ZBTB39 DDX5 SPIC FOS PDCD4 FABP4 ABLIM1 UMPS DOC2B AIF1L IDH3A STAC3 CYTL1 MYO5C PID1 TNFAIP3 XKR8 FOSL2 TXNRD1 CAB39L SIRT4 ARPC5 TXNRD3 SRSF11 RBBP6 MGARP HOGA1 ANKRD10 ITFG2 PNOC NFKB1 HSPB1 RAB33A RSRP1 P2RX1 WDR77 SMOC1 GUCA1B NTSR1 ZNF366 YIPF4 ARHGAP28 OXCT1 INKA2 ZDHHC18 BMAL2 MARCHF6 GPLD1 SYCP2L RUNX3 CRY2 MAN2C1 PANK1 SMIM7 HCRTR1 SPRY1 PCK1 EMP1 CDA RAMP2 SFPQ HYLS1 PIK3R5 PLA2R1 TMEM79 EIF1B NCOA2 CHDH TNFRSF9 VPS37B FMC1-LUC7L2 CLSTN3 PARS2 CACNA2D3 MTG1 TYSND1 TBC1D8B TMEM47 GPR137C NR4A3 SEC22C CHMP6 CCNT1 RBM39 CHD7 FN1 MSMO1 DBN1 SEC24D PLCE1 SPP1 KLF7 TMEM14A GSTK1 RPP25L KLF10 RCOR1 RFLNB FOSB MYO7B GPR55 MED31 SMARCA1 BSN SEC14L5 LYSMD2 HPS3 BCLAF1 HYAL3 RSPH1 PHKG1 B3GNT3 RYBP NUDCD1

Column: mmc8.xlsx-Human_specific-Unnamed_2
Genes (1100): MGLL DPYSL4 GABRR1 SFRP5 ORC6 SATB2 TENM1 TBC1D4 IL21 SEMA4C TGFA ATG101 HSD11B2 SLC22A16 TBX19 PLEKHA6 ARHGEF16 UPF2 CAVIN4 RAB14 CDKN2C RAPGEF3 LCAT ZDHHC2 TBC1D9 SLC45A2 NYAP2 PRR5 ADAMTS10 CPNE8 MEIS1 KRT23 UXS1 SORCS2 MTFR2 RBBP6 GAS6 AVPR1A ELP1 SLC71A1 VOPP1 KIAA0513 TFDP2 ARL5B CYLD ACVR1C FZD1 CEMIP MTMR11 GPA33 NOTCH2 PLK2 PTK7 FTO GLDN ARMH1 SH3BP2 F13A1 CAB39L TBC1D2 PLAGL1 MELK TTC9 TMEM106C CDKN3 MUSK SCIN SEMA3A CRTAC1 SBSPON DLC1 CA6 NPAS2 HNF1A AMOT ADSL ELAPOR2 CCDC122 PTGER2 CXXC4 ATL1 DNM1 SH3YL1 DMGDH MATN2 UNC5A ANKZF1 TANC2 MCOLN3 CBX5 PDC PLEK AK1 GADD45G GPR161 PRKG2 MPP3 TBC1D8 HDAC11 REEP2 SNX20 MCHR1 GREB1 HKDC1 RNF122 DOK6 SOBP MCF2L LRRC2 CEP57L1 ALDH4A1 CASKIN2 LRP3 TMEM170B TYRO3 CKMT2 SYNPO2 KCND3 RAB19 RTN4IP1 FBLN5 PLLP FRS3 SLAIN1 SARAF EPB42 ATP1B1 DGKG ENG AMMECR1 LIX1 REPS2 MDGA1 ST3GAL1 TSPAN15 NTSR1 CNKSR2 TCEA3 LGMN GDF10 GADD45A TRPV1 RHOU HENMT1 KCNJ2 RLBP1 TCTN3 FGFR4 METTL25B ASNS VILL DEGS2 SRGAP3 RIMS3 CENPW NETO1 WNT7A LINGO3 SCN3A IFI35 GGH KIF23 KCNJ15 BICC1 PKD2 SHOC1 GSTK1 DPF3 GPR160 AK7 SERPINF1 RAB26 MYDGF H6PD MINDY2 EVC2 IGSF6 CYP1B1 ARHGAP5 C2CD2 HECA MID2 SLC39A8 COCH SLC29A4 IGSF9B PTAR1 NCAPH RAI2 IFNK EIF1B CCNK NKD1 TBC1D32 MNS1 MSS51 HID1 RTKN2 NRGN CPXM1 PLAG1 RASAL2 EPHB3 ISYNA1 AGTPBP1 COL5A1 CALB1 PPIG SLC1A3 SLC26A7 SORCS3 TMC2 WNT6 PPP1R9A CFAP97 GABRB3 SLC1A2 SESN3 CYP46A1 ZNF511 MCOLN1 SRSF1 ATP5PF MEOX1 FADD ESPL1 PLXDC2 NUDT14 SKAP1 LUZP1 COA7 P3H3 KLHL42 SCRG1 SHC3 SEMA6A AKAP12 UGT8 EDA STAT2 GRIP2 ADPGK ECRG4 CKLF MDH1B IL10RA MGAT2 LEPR PCBP2 PCSK5 ADORA2A DLGAP4 RAD54L MPP2 SHISAL2A TIRAP DCAKD SPOCK1 NETO2 LRFN2 DAPL1 HNRNPD FGFR1 UTS2B NIM1K SAMD12 FBXO11 S1PR3 DENND11 FZD7 CCPG1 MAPK13 MRM2 LRP1B QPRT HCN2 OXNAD1 PSMC5 IFITM5 SLC24A1 EPHX2 HERC2 ATP5F1D AFMID CTPS2 NCMAP LGALS2 ADGRA2 KLHL23 WWTR1 ABR AREG KLHL36 HDX DEUP1 SH3BP5 KCTD21 PCDH12 GRIK1 GFI1B OLFML3 CNTLN IRS1 LYSET MT-ND3 INTS13 RAPGEF2 CCNYL1 CARMIL1 EHD3 P3H4 MSANTD1 JAG1 CRISPLD2 NR1H3 CKAP2L ABHD2 MEIOC CNTN2 FILIP1 CHRND MPZL2 LENG8 PLEKHF1 JADE3 ALX4 PLS3 ILK SGPP2 NPEPL1 ADRB2 PRKDC KCNK12 DPYD TNFRSF9 PAX9 PPIB HACD2 AS3MT METTL18 FAM81B UNC119 MCUB PHEX RAB30 PLXND1 OXLD1 RAB15 SLX4 CPLX1 SOX8 TIPIN GSTO2 MASTL GRPR TAS2R4 TFAP2E USB1 RBL2 FBN2 CIMIP2A VANGL2 LRRN1 TMEM72 CABP4 PUSL1 EFNB1 IPPK KIF18B IGFALS NID1 TUBG1 TRPT1 GNAS MAN2C1 ORMDL2 FRMD6 AFF2 AKT3 FRMD3 DLGAP5 ZNF521 DRC9 MT-ND5 RPS6KA6 SLC26A4 KY PAK3 MYCBPAP TLR4 FBP1 GRIP1 ANAPC5 MYLK ESR2 DOHH CTDSPL MEGF9 CLMP ST18 BBS9 NTAN1 TMEM52B EREG EBF4 PORCN GALNT6 PHLDA1 GMNN ITM2C AQP3 CUX2 EP400 MAP3K14 KCNB1 EED TC2N FANCF CLCN5 MRPL9 CTNNA3 PEX2 SPTLC3 SPR PSAT1 EHD4 SUSD4 SGMS2 FAM171A1 RIMKLB SYDE1 CHRNG TSHR ITGA6 HTR2B NEIL2 ELF3 MYH7B MTMR3 FBXL2 MT-CO3 NOG MVB12A HPCAL4 ABCG8 SRP9 NCAM1 POGLUT2 ODF2L CNNM1 TXN DIAPH3 FNBP1L PHYKPL CRYGN RIPOR1 DAB2 ADAMTS4 TMC3 TRIM45 F11 TRIM36 LOXHD1 EML3 KCNV2 LRRC1 ACP5 ISM1 MIEN1 OLR1 MINAR1 CDADC1 STX3 RAPGEF4 LOXL1 MTG1 ASB13 GRM2 ANKS6 WWC2 TTLL9 MAP3K21 FNDC5 FHIP1A PSTK SHISA2 MYBL1 HCRTR1 SEMA5A IFT46 LAMP5 FBXO2 ACER1 MTHFD1L TNNC1 MT-CYB LMO2 SEMA3C ACO2 ARRDC3 TMEM63A CCS BDNF ANO5 AP1S3 DEPDC1 CLP1 SULF2 OLFM2 ADAR EPHA1 MRPS9 NEXMIF CDC42EP3 RHOF RASIP1 WNT8B HSPA14 YDJC DISP3 PCMTD1 WSB2 DCTD VLDLR MFAP3L NBEA RCHY1 ZDHHC9 NOL6 GPR63 DBNDD2 PAIP2 CRISPLD1 POF1B MAP1B NFKBIB KCNC4 IGFBP4 ACBD7 CENPI EPDR1 FAM78B NEURL2 MRC2 TUBGCP4 TMEM245 BSN MMP15 ZBTB47 CDC25A TAFA2 KLF12 RASGRF2 DRC2 CARS2 NAALAD2 FHOD3 RGMA TP73 FCHO1 PANX2 NR4A2 GDAP1L1 ANGPTL3 SQSTM1 PARVA DNAAF11 PLD1 SMIM7 GBGT1 RUNX2 HTR3A DENND2C CRYGS TMOD2 ZBTB40 ACSF2 SPRY3 FKBP1B MC1R HIP1 CD3E INIP HSD17B10 APBB1 RAB9B CHRNA6 ACAN GOLGA7B PARVB DTHD1 SV2C LSMEM1 CD82 C1QTNF7 SMARCE1 ARMC3 KCTD12 FEZ1 SPOUT1 RELL2 RFLNB TRPM2 AOAH P3H2 TLE4 CAPN5 CREB3L1 NSL1 ABLIM1 AJAP1 RGS17 IFNAR1 NTN4 CD14 GDAP1 ATXN1 NBAS LMOD2 SLC16A7 RTN1 S100A10 SACK1G ACOT7 LIN7A PDIA3 MLLT11 CCR2 TNFAIP6 SPAG6 USP44 KLHDC1 SCRN1 RIBC2 HMMR CDKL1 GRHL3 KL SPC25 ZMAT3 SLC30A4 TESMIN DAPK2 GINS3 SDSL AK5 KLB VMO1 LYRM7 CHIC1 ASTN2 SFXN5 MYBL2 DSEL RIC3 PDCD10 PDXP MRPL22 ALS2CL NDFIP2 LRRC7 SLC27A3 TACR1 SIRT4 HOXB2 PPM1H NEO1 FBXL16 CERS3 CNGB3 PAPPA LRRC58 CNR2 GRM3 KHK CLYBL ENO2 DOC2B TUBB1 FN1 CHD1L NIFK PTGFR PCNA PNOC NSUN7 ACER2 HMBS WDFY3 IGFBP2 CPED1 TTC4 COQ6 ARHGAP29 BZW2 ANO8 WNT10A HOXA1 FERMT2 GOLIM4 GRK5 ACVR2B GRID2IP ZNF410 LDB3 MYL11 ANGPT2 BEND6 MORN4 MYOZ2 PTGS1 ADCY1 TRIM35 LHFPL2 GIPC1 EPHA4 SLC13A5 MT-CO2 RAPGEFL1 E2F8 HACD4 SPATA20 DMTN ATF6 ENKD1 GALNT7 SLC67A1 PPFIBP2 PTPRM PIP4K2B SNX22 UPK1B B4GALNT3 B4GALT2 SPSB3 SPARC CLDN2 IRF5 TXNIP SH3RF2 KCNE3 CLMN TTK FMC1-LUC7L2 SV2A PLS1 COPG2 SRPK1 ANKH SLC35F5 STEAP4 WBP4 MT-ND4 BPNT2 MPZ RGS18 CHRM3 SLC38A12 PCBP4 COL5A2 CYP51A1 LAPTM4A RAG1 FREM1 NAA60 GCH1 MSRB3 SOD2 NEFL MBIP PGM5 ADD2 SLC46A2 MRPL12 RHOBTB1 TUB MYO1D NRBP2 SYTL2 TLE2 TERB1 PHC3 ZFPM2 DENND6B ERN1 MSH4 ERRFI1 DECR2 GRSF1 ADNP MRPL38 PTX3 TPP2 RNF207 SGTB MED19 CDCA3 POLR2I LONRF3 PKN1 CENPS MYCT1 DNAJC24 LPP PJVK P4HA2 STAM POLE NELFA SEZ6L DZANK1 RBMS3 ZNF770 SYDE2 LRRCC1 ALKBH1 ENPP2 ACVR1 CYBRD1 CA8 MELTF AMIGO1 FSTL4 RECK KANK1 OAF BORA MCM6 EFHC1 KCNG2 CHST10 CREB5 DACT1 RAB34 MANEAL AZIN2 GNAI1 CMKLR1 CFAP263 NOS3 RGS7 ELP2 MASP2 SRC TMEM200A PGGHG CFAP70 CSPG5 APBA2 KIF2C XDH TAOK1 CRB2 KRTCAP3 RAB8A EMP1 TMEM63C FAM124B YES1 NFIA ITPR1 NIPAL1 KCNMB1 CCR4 JAKMIP3 CIP2A QSOX1 STMN3 EEF1A2 SLC51A HPD IGSF11 WNT2B CRHBP NADSYN1 RASSF6 HTRA2 MGST2 PLXDC1 GATA3 TAX1BP3 FBXO40 SGCE EFHD1 MRPS18A NUDT12 SLC26A2 MAP1A SMARCA1 TRPA1 COL6A3 WNT16 IER5L C1QB DLG3 ADAM12 RNF32 PSEN2 ASB16 UCP3 MPZL1 ARL6IP5 P2RX1 STX11 PSMD12 CPE PDGFC ARHGDIA CDK2AP2 DLK2 ZNF462 ITGB7 NSDHL PACRGL LPAR1 ERMN ANLN SOX6 EEIG2 SLC5A5 ANGPTL4 IL17B LIPH CYYR1 FBXO41 NFIB MYH11 CDC20 USP43 FHL1 ITGA1 TMEM266 AKAP6 TMEM117 SYNE3 ZPBP2 NEXN HES1 TUFT1 CDC42BPB PLCB1 SERPINB8 MGAT5B SPNS2 TXNDC5 MMRN1 WWC1 MOK NCF2 ATP11A SLC9A5 GLYCTK GSN ST6GAL2 MFSD2A CD79B ST14 BMP6 FKBP9 GTSF1 GPR82 KCNS1 LTBP2 GPRC5B VCAN NUF2 REXO5 IGFBP7 JDP2 FGFR2 MAST1 PPM1K KPTN PRELID3A TIPARP PSMC1 SHF MTG2 FAM169A MCM4 CHERP PDGFRA PDE5A IGF2BP2 MYT1L ZNF326 SCLY ADGRB1 SYNE2 ANPEP PPARA AKIRIN2 SYNJ2 CCNA1 DNAAF10 AGMAT NTRK1 KCNH6 DDHD1 SEC24A DDX47 SLC4A3 TMEM45B SCG5 CKS2 PITPNB SKIC3 HGD BDH1 SSTR3 KIF4A PITPNM3 PURA HOXB3 ATM FZD2 CACNA2D3 RBFOX3 CCDC170 CDR2L SEMA3G PLCH2 STK32C VEPH1 HYI SLC4A7 LEO1 MYO7B SORL1 FBLN7 ARHGAP42 HMGCL PAK1IP1 ADAP2 REC114 COL6A2 TRAPPC2L PRPF19 FADS3 SLC26A5 FCRLB KATNAL2 IRAK1BP1 HECTD2 SERPINE3 GALNT10 SMC1B KCNC1 MAP3K6 JHY PLEKHD1 GLP1R SUPT4H1 CDK5R1 GASK1B DCTN6 ZNF652 LTA4H RBP2 DUSP23 RGS9 OGFOD2 ABLIM2 MB21D2 ANKEF1 TCFL5 DCBLD1 CYP2R1 WASHC4 ROR1 CALHM5 MTARC2 FHL2 LMO7 SLC6A17 TRIP13 SLC22A23 ASRGL1 DLG5 ANGPTL7 LITAF QDPR SAXO1 SUOX EIF4EBP1 COL2A1 AP4S1 FNDC3B RNF217 FMN1 XRCC5 NECTIN3 JAKMIP1 RNASEH2A STK26 HSPG2 MTRF1L RCAN3 TBXA2R TNS2

Column: mmc8.xlsx-Human_specific-Unnamed_3
Genes (948): CDC42SE2 DOLK DLGAP4 ACER1 COL6A2 MCM6 DPF3 ALDH4A1 HELLS CPNE8 CSRNP1 SGTB KY ENO2 QDPR SRPK1 PLBD2 LPXN RAB9B SOX5 GOLGA7B ABCD2 INKA2 TAS2R4 PRSS35 FANCF EHHADH GSTK1 CD93 DNAAF2 PIH1D2 ACTA2 CYBRD1 RBL2 AK5 PGM5 CDHR2 P4HTM SNX21 SRSF1 LINGO3 MBNL3 MAP3K21 HDX EGR1 FOS MAPK6 SERPINE2 RETREG1 AGTPBP1 TACR1 SLC27A3 TRPC1 LOXL1 FAR2 RASAL2 SIDT1 SOX10 KIF18A NFIA DRC3 TYW3 GABPB2 PRSS23 HPCAL4 GRIK1 DNAJB13 WNT16 NPEPL1 PLEKHF1 MAP3K6 CSPG5 PHKG1 NFATC1 NEFL SLC24A1 EPHB6 NKD1 VEPH1 TGFB3 VPS54 SACK1G BCL2L14 SH3BGRL2 VIPR2 SEMA4C MT-CO2 MYH11 TRPA1 SLC9A1 LY96 TRPV1 PDXP ATP8B1 ADRB2 PIP5K1B NIPAL1 MCOLN1 TBC1D16 NCAM1 AOAH ANKH ZDHHC9 CLEC12B ACSF2 TMEM117 ADORA2A RND1 SYDE1 PTPRM TMEM266 EPHA4 LMNA ELAPOR2 EIF2B1 CKAP2L STOM EMP1 FBXO34 CKMT2 SATB2 MT-ND5 DNAJC24 PROCR RAB1A HSPB1 VPS26C RORB ZNF512B SEMA3B RNF34 TUBGCP4 VCAN SLC4A10 FADS1 MT-ND4 OIP5 ACOT7 TMEM200A TAFA2 PDE1B SMC3 CLSPN EPAS1 GZMA CHRNG RGS16 GLP1R OXLD1 CHST7 LHFPL5 PPARA SNAP47 CDC42EP3 GARNL3 BFSP2 ZFAND4 LMNB1 TRIQK KLHL25 ALS2CL KPTN DLK2 DMTN NEIL2 COPG2 ASAP1 PNOC SPR SLX4 DENND2D IRF4 HES1 PLPPR3 SLC13A5 RHOU ATXN1 EIF5B FEZ1 APBB1IP SEMA6A IRAK1BP1 FBXL16 FBLN7 GRK5 XRCC2 CFAP161 PPFIBP1 SRP9 POU2AF1 PSMC1 ARHGAP44 KCNK5 SPRY3 NOG PROM2 CXCR5 BLNK STX3 FRMD3 MTMR11 MRPL12 CRYGS MPI TXNIP ASNS TCEA3 GPSM1 CDC25A ZYX PLK2 KIFAP3 SLC7A6OS UNC45B PGAP1 DCTD DDX25 COQ2 NIFK BCL2L15 TM6SF1 TMOD2 SPC25 ECT2 SRRD NDFIP2 ANKS6 SPRING1 CA6 ZPBP2 EXOC3L1 DNAI7 SCO2 MTG1 YES1 CFAP126 REXO5 SLC16A5 RAB26 MT-ND3 CLIP4 BMERB1 CUBN TSPAN18 CIB2 SLC16A10 SEC63 ARHGDIA TICRR NEO1 SLC5A5 CAB39L TLCD1 HACD4 GSTO2 NUBP1 ACP5 PRKG2 HCRTR1 PCDH12 NMRK1 TIPIN CREB5 CHN1 SCUBE3 NBAS TSSC4 DLGAP3 PLD6 PLEK CDC7 UHRF1 RTN1 FBF1 TENT5A CCDC89 OXNAD1 SNAI1 DTX2 C1QA NR4A1 DEDD PGGHG PHOSPHO2 COL5A2 SLC9A5 SCG5 HENMT1 PCSK7 ADSL SLC1A7 WDR89 CLSTN3 GRM2 MPZ TGFBR3 PCARE CYB5A TRIM36 AXIN2 NETO2 GNAS KIF4A GMFB CARS2 NLGN3 ING2 CDC20 MT-ND1 PRPF39 GRHPR KYNU GATA6 MRPS27 DSTN LIN7A C1QB NELFA CHST12 SAMD12 EPB41L4A MTMR3 SCN3A SCIN MID2 PGAP6 ABLIM1 NSG1 HMGCS1 SPACA9 HOXB3 FSCN1 MASP2 TMPRSS13 EDC3 EIF3A MT-CYB SGSM3 IFT25 SNX20 HOXC4 CDCA3 PAK3 LYSET NACC2 MT-ND2 C1QTNF7 GAR1 CACNA2D3 WNT7A RAB15 PTPRN NLN CCPG1 TNS2 RELL1 TCTN3 GALNT7 TPGS2 LYRM7 EFHC1 RNASEH2A TBC1D19 MTFR2 SGCD NETO1 PYROXD2 VPS51 SPEF2 PFKFB1 ACVR1C FGFR2 PDK4 TP73 SLC26A5 FRMD4A C1QC NCOR2 ZC3H7A LUZP1 ACAD11 GAPDH LRRN1 PPM1K MTHFD1L ANPEP TMEM170B LAMB3 RAB39B GCH1 FBXO11 TK1 HDGFL3 KIF2C E2F8 XKR8 KIF7 MNT FBXO2 PAQR8 MAF PTGER2 PSAT1 GASK1B RTN4IP1 QSER1 ATM GFOD2 TFAP2E ANGPT1 ACKR5 RAB19 ANO5 STRN3 ADAR ABLIM3 CASKIN2 CKS2 ME1 TEX9 AZIN2 ERBB2 FGFR1 ATP1B1 ESR2 SASS6 LRRC7 MCM4 TMEM116 WDHD1 SMC1B PAK1IP1 ZDHHC2 IDUA AGPAT4 EFNA5 TRIP13 SERPINF1 KATNAL2 TTC4 MLC1 STMN3 AKT3 KLHL17 CYP51A1 ASRGL1 LAMP5 CARMIL1 MYH7B GRIP1 QPRT GGH SLC22A16 GNA11 ACVR2B ORC6 HOXB4 MDH1B DECR2 ADGRB1 PLPP2 SMARCE1 OLR1 SERHL2 EOMES LRRN3 CDADC1 WBP4 RAB30 PLS1 KIF15 SORCS3 CRLS1 DLG3 HEMK1 ADNP HMBS VPS37C NOCT GPA33 NAAA PLAGL1 BNC2 DENND2C JCHAIN DEPDC1 FGFR4 GRIFIN RRM1 BZW2 MEGF9 ADAM22 TSEN54 CIT HNRNPH3 KCNK12 XRCC5 VIT CIMIP2A PSEN2 LSM8 CMTR2 ENDOV SCRG1 CLMN MNS1 LAPTM4A ELF3 PTP4A3 FMNL1 SLC5A10 TRIM45 TSEN15 DRC4 KIF18B TDP1 CABLES1 ARMH1 YDJC INO80C CRISPLD2 SUSD4 SPATA6 DDX47 ASTN2 NCAPG HSPA14 SH3RF2 ARL6IP5 GDF9 HACD2 PAPPA MID1IP1 B3GNT3 SLC25A42 CHRND RBBP6 SLC51A NTSR1 GPSM2 NRIP1 SLC16A7 JCAD RYR2 TC2N NMUR1 GKAP1 KIAA0930 TPX2 CASP8 FBN2 GLYCTK MINAR1 KCNA2 ELP4 DSEL PPL MEIOC BCL9 ARID4A FADD PM20D2 SLC22A23 DDIT4 PCDH1 SLC35F5 CCNK KCNC1 CENPW HID1 FNDC3B GRID2IP ORAI1 ARHGEF28 KIF5C INTS12 SYNE2 NRG2 UCP3 FOSL2 ANKZF1 HJURP TTK HKDC1 PPM1L POF1B DNAAF11 TXN LTBP2 WWTR1 CCDC91 BMPR1A HNMT HDAC2 ESPL1 SRGAP3 DMGDH HEPHL1 SLC43A2 CHD1L XKR9 MCHR1 TUBG1 ATOH8 NIM1K ROCK1 NEK2 FRS3 KHK FOXP4 CASK AFF2 CEMIP PLXNA2 MKRN2OS PDGFD DCBLD1 SEL1L3 LRRCC1 TBC1D8B PLIN1 NADSYN1 FAM169A CEP83 FZD7 SEC23A VMP1 CCNE1 TTC28 NUF2 GADD45G SUPT4H1 DBN1 METTL24 MYOM1 HERC2 CALHM1 FGF9 MAP2K5 SRRM1 MAPK13 PLEKHD1 SCARB1 DTHD1 AZI2 FBXO41 GALC NPC2 KMT5B MAP1LC3A B3GNT5 TIPARP PEX7 RAD51 OMA1 APBA2 BEST1 KLHL36 LRP12 PUS10 DRC2 TIMP2 PLCH2 DNAJC18 MRPS9 MCUB DAB2 RIMKLB CDHR1 RAB29 CNGB3 ARMC9 TMX4 CPM CDKL1 CYTL1 B3GNT4 SOD2 CEP57L1 ORC1 SNAPC4 SARDH MMP15 ACAT1 GOLM1 RIC3 ALKBH1 SERPINH1 DLGAP5 CALHM2 HOXB2 DEPDC7 SPSB3 CDK1 SLC71A1 NCOA6 SKAP1 STK32C LMO7 AFMID MIP NXPH3 MREG SFXN5 TBXAS1 BCORL1 COA4 TMEM51 GFPT2 FRRS1 IL10RA CRB2 CSTF3 CUL3 PCSK5 SEZ6 NOB1 ASAP2 MLKL KCNQ3 CRAMP1 ZNF410 DDX24 ATG14 ABHD17A LRRC75A DRAXIN PLK1 SIRT4 FADS3 TANC2 FAM81B FMNL2 ARHGAP29 RAI2 PCNA GBGT1 ATL1 DUSP1 SPATA2 THRB USP13 CLMP GJA3 EP400 KCTD17 MDFIC DENND6B PRKDC DRC9 CYB561D2 PLLP FBLN5 ARHGAP42 PITPNM3 FPGS NRP1 EHD3 CEP78 DMAC2L GALT LPCAT1 ZBTB47 SPOUT1 RELL2 CTU2 TMEM45B GDAP1 HACD1 SPOCK2 ADAMTSL5 PRDM16 DIAPH3 DPYD ULK1 SPRED2 ATF3 TMEM181 MAST3 RFTN2 PPP2R5A CHERP DNAAF10 NECTIN3 SPRY2 SVIL NME4 ARHGEF12 SPTLC3 PITPNB FNDC5 GEM B4GALNT3 SERPINB8 OTOF TMEM267 HS1BP3 SLC67A1 CHORDC1 SCLY FLOT2 SHC3 CACNA2D2 ANKEF1 ADCY1 IQSEC3 ZBTB40 CENPS KIF23 ALX4 TANC1 CD82 MT-ND6 KRTCAP3 PPP2R5C FERMT2 PLTP ADAMTS14 DEPDC1B PRPF19 CERS3 SMC4 MT-CO3 CYP1B1 SLC39A8 VOPP1 MOB3C SFRP5 KCTD7 LIMA1 SHISAL2A TAX1BP3 VANGL1 KCNC4 ATP5F1D GPHN FCRL6 RHOF TTC9 TBC1D32 PRDM5 IGF1R RMI2 SUPT7L REEP2 PTAR1 CCR9 POLR3H TNFAIP6 KLF11 GOT2 MRM2 LOXHD1 DUSP23 SRP68 SH3BP5 SLC29A1 TXNDC5 ABCA1 ST8SIA1 MYO7A LEPR NUDT14 USP43 ATP9A CHD7 ERRFI1 BACE1 NTN4 PPIG METTL15 PCBP2 CIP2A NELL2 SV2C POGLUT2 IQGAP3 JADE3 NRG4 LBX2 AMIGO1 FAH SH3BP2 KCNB1 FCHO1 UNC119 SUOX SHOC1 TTYH3 AMIGO3 HNRNPD SERPINC1 TBXA2R MC1R GABRR1 IGSF3 MGAT2 RASGRF2 PAIP2 B3GAT1 S1PR3 MYBL2 YPEL1 PHYKPL DHX32 PDGFRB GNAI1 MYLK ENTREP2 OGFOD2 ARRDC3 SORL1 AVPR1A HOMER1 UPF2 PNN IFNAR1 HESX1 FAM171A1 TRAPPC2L NOTCH2 PTPN14 JAKMIP1 DOT1L TMEM63C TOP2A SAT1 INPP5F CCDC171 FOSB MYBL1 MGAT4A KCNIP4 RNF166 VILL NHSL2 MOSMO CPS1 ATP5PF PDCL3 BORA EPHA1 ST3GAL1 CDC45 MRPL38 ERMN SLC22A3 AJAP1
